Source: Rummagene, which extracts columns of genes from supplementary tables. Genes are given as human symbols even where the study used another organism, and not in the table's order.

Genes (6): AXL, SRC, VEGFA, MET, EGFR, PDGFRB
Column: v1.xml-Table1-Target_Kinase

Paper: PMC4735639
